Paper: PMC10630234
Gene lists read by software from the paper's tables and supplementary files (Rummagene). Names were converted to human gene symbols, whatever the organism studied; row order is not kept.

Column: mef2c_supplementary_tables_ddad142.xlsx-Supplementary_Table_1-Unnamed_1
Caption: human orthologues for analysis using human genetic data, this “DEGs_All” gene-set contained 460 genes (**Supplementary Table 1**)  Click here for additional data file
Genes (454): ABCD2, ABHD14A, ABHD15, ACACB, ACBD4, ACE, ACTG1, ACTL6B, ADAM33, ADAMTS2, ADGRA3, ADGRD1, ADIPOR2, ADK, ADPRM, ADRA1B, ADRA2C, AFF1, ALDH1A1, ALOX12B, AMACR, AMZ1, ANKRD35, ANKRD40, ANKRD6, AP2A1, AP2B1, ARHGAP22, ARHGAP35, ARHGAP44, ARMCX4, ARPP21, ASAH2, ASAH2B, ASTN2, ATF7IP, ATOX1, ATP1A1, ATP9B, B3GALT2, B3GAT1, B3GLCT, B4GALT2, BAZ2B, BBLN, BMS1, BTBD9, C1QA, C1QB, C1QC, C2CD4C, C4A, C4B, CALN1, CAP2, CARMIL2, CARNMT1, CAVIN3, CCDC136, CCDC30, CCDC66, CCDC74A, CCDC74B, CCKBR, CCL15, CCL23, CDADC1, CDH6, CDK14, CDK18, CEBPA, CELF2, CELSR2, CENPW, CERS6, CHM, CHN2, CHRM3, CLEC4C, CLIC1, CMYA5, CNIH3, CNTN6, COA6, COL12A1, COL8A1, COPS8, CORO6, COX6C, CPLX2, CRHR1, CRTAC1, CSF1R, CSTF2, CTNNBIP1, CTPS2, CTSS, CUX1, CUX2, CX3CL1, DCLRE1A, DDN, DDX31, DGKD, DIRAS2, DIS3L, DKK3, DLG1, DOLK, DPF3, DPY19L3, DRD1, DUS3L, ECD, EDN3, EFNA5, EFNB2, EHD1, EIF1AD, EMB, EML6, EMX1, EMX2, ENDOG, EPB41L1, EPHA7, ERRFI1, ETNK2, ETV4, EXOC3, F2RL2, FAM110B, FAM124A, FAM13A, FAM169A, FANCD2, FCER1G, FEN1, FIBCD1, FMO2, FNDC4, FRMPD3, FZD3, GABRA5, GABRG3, GALNT14, GALNT17, GALT, GBE1, GDPGP1, GIN1, GLI3, GLUL, GNA13, GNG13, GPC4, GPR137C, GRIA1, GTF3C4, HABP4, HEXB, HIVEP1, HMCN1, HMOX1, HPCAL4, HRH1, HRH2, HS6ST2, HSCB, HTR1B, HTR7, ICA1L, IGFN1, ILDR2, INPP5D, ISLR2, ITGB3, ITGB5, ITM2C, ITPKB, KAT2B, KCNQ4, KCNU1, KCTD15, KCTD8, KIAA2013, KIF9, KITLG, KLF13, KLHL23, KLHL26, KLHL3, KRR1, KSR1, LAMB3, LAMP5, LDHB, LHFPL6, LIFR, LIPA, LIPE, LRFN5, LRRC75A, LRRN1, LUC7L, MAD2L2, MAGI1, MAN1C1, MAP6D1, MAPK1, MAPK12, MAST2, MAST3, MAT2A, MCAM, MCL1, MDGA1, ME3, MED27, MEF2C, MEN1, MET, MICAL1, MICU2, MMP17, MPP3, MRGPRE, MTIF3, MTPN, MTRF1, MXI1, MYLK3, NELL2, NEU4, NEUROD1, NEUROD6, NFATC2, NFKBIZ, NFYA, NHSL2, NPHP4, NPNT, NRROS, NRSN1, NRXN3, NTAQ1, NTN5, NUP54, NWD1, NWD2, NXPH4, OGA, OLFM2, OPHN1, OSBPL5, OSBPL7, OTUD5, PAG1, PARP8, PARVA, PBX1, PBX4, PCBD2, PCBP3, PCDHA6, PCDHA8, PCMT1, PCSK9, PDGFC, PDP1, PHF8, PIP5K1B, PLAU, PLCG1, PLCG2, PLEKHA1, PLK5, PLXNC1, PMEPA1, PNMA2, POLM, POLR3K, PPCDC, PPP1R37, PPP1R3D, PPP6R1, PRMT8, PRSS23, PSD, PSD2, PSMC2, PTBP3, PTP4A2, PTPDC1, PTPN5, PTPRE, PTPRU, PUF60, PWWP3A, R3HDM2, RAB40B, RAB6B, RABGAP1L, RAI14, RAMP3, RANGRF, RASAL3, RASD2, RASGEF1C, RASGRF2, RASL10A, RASSF4, RBFOX1, RCAN2, REPS2, REXO2, RFC5, RFESD, RGS19, RGS4, RGS6, RHBDL3, RHOU, RIMBP2, RMND5A, RMND5B, RNF19B, RNF2, RPA3, RPL38, RPLP1, RPP14, RPP30, RPRML, RRAGD, RRAS2, RSPO1, RSPO2, SAP30L, SCAMP2, SCFD2, SCNN1A, SCRN2, SCRT2, SDC4, SDK2, SEMA3A, SEPTIN8, SH3BP5, SHISA6, SIAE, SIPA1L3, SLC23A3, SLC25A18, SLC25A27, SLC2A5, SLC2A8, SLC36A4, SLC39A11, SLCO3A1, SMG6, SMPD2, SMPD3, SMYD3, SNED1, SOWAHB, SP4, SPAG5, SPATS2L, SPON1, SPP1, SPRED1, SRC, ST8SIA3, ST8SIA4, STAB1, STAC2, STC1, STOX1, STXBP5, SULF1, SUSD2, SUSD5, SUSD6, SYNJ2, SYT17, TCAP, TCF20, TDG, THRA, THSD7A, TINF2, TMEM120B, TMEM132B, TMEM144, TMEM161B, TMEM178B, TMEM44, TMEM60, TMEM8B, TMUB1, TNC, TNFRSF19, TNNC1, TOP3B, TPT1, TRADD, TRIM2, TRIM24, TRMT5, TRPC3, TRPS1, TSPAN11, TSSC4, TTC3, TTL, TUBA8, TXN, UCK1, UCP2, UNC93B1, USP27X, VPS54, VSTM2B, WAS, WDFY4, WFS1, WHRN, WNT7B, WNT9A, WRNIP1, WSB2, XIAP, YPEL4, ZBTB4, ZC3H18, ZCCHC24, ZDHHC17, ZDHHC8, ZEB1, ZNF101, ZNF397, ZNF518A, ZNF641, ZNF678, ZNF682, ZNF695, ZNF727, ZNF736, ZNF738, ZNF768, ZNF85, ZNRF2, ZSWIM3

Column: mef2c_supplementary_tables_ddad142.xlsx-Supplementary_Table_2-Unnamed_1
Caption: human orthologues for analysis using human genetic data, this “DEGs_All” gene-set contained 460 genes (**Supplementary Table 1**)  Click here for additional data file
Genes (136): ADCYAP1, ALOXE3, AMIGO1, ANKRD35, AP2B1, ARHGAP25, ARHGAP44, ARPP21, ASTN2, ATF7IP, ATP1A1, BCL2L2, BTBD9, CALN1, CAMKV, CAP2, CARMIL2, CCDC30, CCKBR, CDADC1, CDH6, CDK14, CELF2, CELSR2, CERS6, CHRM1, CLIP2, CMYA5, CNIH3, CPLX2, CRHR1, CUX2, CYP46A1, DDN, DGKD, DGKZ, DIRAS2, DKK3, DLG1, DPY19L3, EFNB2, EMX1, EPHA7, EPOP, FAM110B, FANCD2, FCHO1, FZD3, GABRD, GABRG3, GALNT14, GDPGP1, GNG13, GRIA1, GZF1, HABP4, HDAC9, HRH1, ICA1L, ILDR2, ISLR2, KCNH5, KLF13, KLHL23, KLHL3, KRT12, MAGI1, MAPK1, ME3, MEF2C, MPP3, MPPED2, MTPN, MYL4, NELL2, NEUROD6, NHSL2, NOS1, NPHP4, NRSN1, NRXN1, NRXN3, NWD2, OSBPL8, PCBP3, PLEKHA7, PLXNC1, PRKCG, PRMT8, PSD, R3HDM2, RAB6B, RABGAP1L, RASGEF1C, RASGRF2, RBFOX1, RCAN2, REPS2, RGS4, RGS6, RHBDL3, RIMBP2, RNF19B, RPGRIP1L, RPRML, SLC25A27, SLC36A4, SLIT1, SMYD3, SOCS5, SOWAHB, SPON1, SPRED1, ST8SIA3, STXBP1, STXBP5, SYNJ2, SYT17, SYT7, TCAP, TCF20, TMEM178B, TMEM44, TTC3, TTL, TUBA8, UROS, USP27X, VPS54, VSTM2B, VWA5B2, WNT7B, WRNIP1, ZDHHC2, ZDHHC8, ZNF385B

Column: mef2c_supplementary_tables_ddad142.xlsx-Supplementary_Table_3-Unnamed_1
Caption: human orthologues for analysis using human genetic data, this “DEGs_All” gene-set contained 460 genes (**Supplementary Table 1**)  Click here for additional data file
Genes (218): ABCD2, ABHD14A, ADAM33, ADGRA3, ADIPOR2, ADPRM, AFF1, AMZ1, ANKRD40, AP2B1, ARHGAP22, ARHGAP35, ARPP21, ASTN2, ATF7IP, ATOX1, ATP1A1, ATP9B, B3GAT1, BAZ2B, BBLN, BMS1, C1QA, C1QB, C1QC, C4A, C4B, CCKBR, CCL15, CCL23, CDADC1, CDK14, CEBPA, CELF2, CERS6, CHN2, CLEC4C, CLIC1, CMYA5, COA6, COL8A1, COPS8, CSF1R, CTNNBIP1, CTPS2, CTSS, CUX1, CX3CL1, DCLRE1A, DDX31, DGKD, DIRAS2, DIS3L, DLG1, DOLK, ECD, EIF1AD, EMB, EML6, EPB41L1, EPHA7, FANCD2, FCER1G, GABRG3, GALNT14, GIN1, GLUL, GNA13, GNG13, GTF3C4, HEXB, HIVEP1, HMOX1, HPCAL4, HRH1, HSCB, ICA1L, INPP5D, ITGB3, ITGB5, ITM2C, ITPKB, KAT2B, KCNU1, KIAA2013, KIF9, KLF13, KLHL23, KLHL3, KSR1, LAMP5, LDHB, LIFR, LIPA, LIPE, LRFN5, LRRC75A, LUC7L, MAN1C1, MAPK1, MAPK12, MAST3, MAT2A, MCL1, MED27, MEF2C, MEN1, MET, MICAL1, MICU2, MMP17, MTPN, MXI1, NELL2, NEUROD1, NFATC2, NFKBIZ, NFYA, NPHP4, NPNT, NRROS, NRSN1, NTN5, NUP54, OPHN1, ORMDL2, OTUD5, PAG1, PARP8, PCBD2, PCMT1, PDGFC, PLAU, PLCG1, PLCG2, PLEKHA1, PLEKHA2, PMEPA1, PNMA2, POLM, POLR3K, PPCDC, PPP1R3D, PPP6R1, PSD, PSMC2, PTBP3, PTP4A2, PTPDC1, PTPRE, PUF60, R3HDM2, RABGAP1L, RASGEF1C, RASSF4, RGS19, RGS6, RIMBP2, RNF19B, RNF2, RPL38, RPLP1, RPP30, RRAGD, RSPO1, SAP30L, SCAMP2, SCRN2, SH3BP5, SIAE, SLC25A27, SLC2A5, SLC2A8, SLC39A11, SMG6, SMPD3, SMYD3, SPON1, SPRED1, SRC, ST8SIA4, STAB1, STXBP5, SUSD6, TCAP, TMEM144, TMEM44, TMEM60, TMEM8B, TMUB1, TNNC1, TOMM5, TOP3B, TPT1, TRAPPC2, TRMT5, TRPS1, TSPAN11, TXN, UCK1, UCP2, UNC93B1, WAS, WFS1, WHRN, WNT9A, XIAP, ZBTB4, ZC3H18, ZCCHC24, ZDHHC17, ZNF397, ZNF518A, ZNF641, ZNF727, ZNF736, ZNF768, ZNRF2

Column: mef2c_supplementary_tables_ddad142.xlsx-Supplementary_Table_11-Unnamed_1
Caption: human orthologues for analysis using human genetic data, this “DEGs_All” gene-set contained 460 genes (**Supplementary Table 1**)  Click here for additional data file
Genes (14): ADCYAP1, CAP2, CCKBR, CHRM1, CRHR1, DGKD, DGKZ, FZD3, GABRG3, HRH1, RASGRF2, RGS4, RGS6, RPGRIP1L
